Paper: PMC6596298
Source: Rummagene, which extracts columns of genes from supplementary tables. Genes are given as human symbols even where the study used another organism, and not in the table's order.

Column: v1.xml-Table_3-Gene
Genes (7): UBR4, ENO3, PRXL2A, MMAA, RET, SLC27A4, SH3PXD2A
